Paper: PMC9729304 (part 4 of 25)
Gene lists read by software from the paper's tables and supplementary files (Rummagene). Names were converted to human gene symbols, whatever the organism studied; row order is not kept.

Column: 41467_2022_35043_MOESM10_ESM.xlsx-SBC-cluster0-Gene
Caption: both strains (e.g., Id3, S100a4, and Epas1) (Supplementary Fig. 11a, b and Supplementary Data **7**)  Supplementary Dataset 7
Genes (1660): AARSD1, ABCA1, ABCA5, ABI3BP, ABRACL, ACADL, ACADM, ACADVL, ACOT2, ACP5, ACP6, ACSL3, ACSS1, ACTA2, ACTB, ACTG2, ACTN1, ACTN4, ACTR2, ACTR3, ADAMTS1, ADAMTS12, ADAMTS2, ADAMTS4, ADCY3, ADCY5, ADD3, ADGRF5, ADGRG1, ADGRL2, ADGRL4, ADRB2, ADSS2, AEBP1, AFAP1L2, AFDN, AFF4, AFG3L2, AGA, AGAP1, AGPAT4, AGPAT5, AGRN, AGTPBP1, AHNAK, AHR, AIP, AKAP12, AKAP17A, AKAP6, AKIP1, AKIRIN1, AKR1B1, AKR7A2, ALDH6A1, ALKBH5, ALPL, AMD1, AMIGO2, ANKRD12, ANO6, ANPEP, ANXA1, ANXA2, ANXA3, ANXA6, ANXA7, AOC3, APBB1IP, APMAP, APOE, APOLD1, APP, APRT, AQP1, AREG, ARF3, ARF4, ARHGAP10, ARHGAP17, ARHGAP21, ARHGDIB, ARHGEF25, ARHGEF3, ARHGEF7, ARID5A, ARIH1, ARL4A, ARL5B, ARMCX3, ARPC1B, ART3, ARVCF, ASAP2, ASB2, ASPN, ATE1, ATF1, ATF3, ATF6, ATG16L1, ATOX1, ATP10A, ATP1A1, ATP1B2, ATP1B3, ATP2A2, ATP2B1, ATP2B4, ATP5F1D, ATP5F1E, ATP5PO, ATP8B1, ATXN2, AURKAIP1, AVPR1A, B2M, B3GALNT2, B3GNT2, BACE2, BAG3, BCAM, BCAR3, BCAT1, BCL10, BCL2L11, BCL7C, BCR, BGN, BIN1, BIRC2, BIRC3, BLMH, BLOC1S4, BLTP3B, BMP2, BMP4, BMP7, BNIP3L, BOD1L1, BPNT1, BSG, BST2, BTF3, BTG1, BTG2, BTG3, BZW1, BZW2, C1QBP, C1QTNF1, C1QTNF2, C1QTNF7, C1R, C1S, C7, CAB39, CABCOCO1, CACNA1H, CACNA2D1, CADM3, CALD1, CALM1, CALM2, CALML3, CALR, CALU, CAMK2G, CANX, CAP1, CAPG, CAPN2, CAPZA2, CASP4, CASP8AP2, CASQ2, CAV1, CAV2, CAVIN1, CAVIN2, CAVIN3, CBFB, CBX6, CCAR1, CCDC107, CCDC186, CCDC3, CCDC50, CCDC80, CCL2, CCL7, CCN1, CCN3, CCND2, CCNG1, CCNI, CCNL1, CCRL2, CCS, CCT6A, CD14, CD24, CD248, CD274, CD302, CD320, CD44, CD47, CD55, CD59, CD81, CD99, CDC42, CDC42BPA, CDC42EP4, CDC50A, CDCA4, CDH1, CDH13, CDH5, CDH6, CDK11B, CDK2AP1, CDK4, CDK9, CDKN1A, CDKN1B, CDKN1C, CDO1, CEBPB, CEBPG, CEMIP2, CENPL, CEP83, CERCAM, CFAP20, CGREF1, CH25H, CHD7, CHEK1, CHI3L1, CHIC2, CHMP4C, CHMP5, CHMP7, CHRAC1, CIAO2B, CIB1, CILK1, CISH, CKAP4, CKS1B, CKS2, CLEC14A, CLEC1A, CLEC3B, CLIC1, CLIC2, CLMP, CLTB, CLU, CMIP, CMTM7, CNBP, CNIH1, CNOT12, CNP, COBLL1, COL14A1, COL15A1, COL16A1, COL17A1, COL18A1, COL1A1, COL1A2, COL3A1, COL4A4, COL4A5, COL5A1, COL5A2, COL5A3, COL6A1, COL6A2, COL7A1, COL9A2, COLEC12, COMTD1, COPS3, COPZ2, COQ10B, COQ9, CORO1C, COTL1, COX17, COX4I2, COX7A2L, COX7B, COX7C, COXFA4, COXFA4L2, CP, CPA6, CPE, CPED1, CPNE8, CPT1B, CPXM1, CPXM2, CPZ, CREB3L1, CREB5, CREM, CRIM1, CRIP1, CRIP2, CRISPLD2, CRY2, CRYAB, CSF1, CSNK1A1, CSNK2A1, CSPG4, CSRNP1, CSRP1, CSRP2, CST6, CSTB, CTDSP1, CTHRC1, CTNNAL1, CTNNBIP1, CTPS1, CTSA, CTSB, CTSF, CTSH, CTSK, CTSL, CTSZ, CTTNBP2, CTTNBP2NL, CUEDC1, CUL3, CWC15, CWC25, CXCL1, CXCL10, CXCL12, CXCL14, CXCL16, CXXC1, CYB5R3, CYBA, CYBRD1, CYC1, CYCS, CYP7B1, CYTH3, DAAM1, DAB2IP, DAD1, DAP, DAPK1, DAPK3, DBN1, DBNDD2, DCN, DCTN3, DCTN6, DCTPP1, DDIT3, DDOST, DDX17, DDX24, DDX39B, DDX42, DDX5, DEK, DES, DGAT1, DGKB, DGKG, DHRS7, DKK3, DLC1, DLD, DLL1, DLST, DMD, DMP1, DMPK, DNAJA1, DNAJB1, DNAJB4, DNPEP, DOCK8, DOT1L, DPAGT1, DPEP1, DPP4, DPP7, DPT, DPY19L1, DRG1, DSP, DST, DSTN, DTX3L, DUSP14, DUSP3, DUSP6, DUSP8, DUT, DYNLL1, DYNLRB1, DZIP1L, EAF1, EAPP, EBF1, EBF2, ECH1, ECM1, EDNRA, EEF1A1, EEF1B2, EEF1D, EEF1G, EEF2, EEF2K, EFCAB14, EFEMP1, EFNA1, EFS, EGFL7, EGFLAM, EGR1, EHBP1L1, EHD2, EHD4, EIF3D, EIF3F, EIF3H, EIF4B, EIF4E2, EIF4EBP1, EIF4EBP2, EIF5A, EIF6, ELK4, ELL2, ELN, EMCN, EMD, EMILIN1, EMP1, ENAH, ENC1, ENG, ENO1, ENPP3, ENTPD1, EPAS1, EPCAM, EPHA4, EPS8, ERAP1, ERBIN, ERG, ERGIC2, ERGIC3, ERP29, ESAM, ESD, ETNK1, EXT1, EZR, F3, FABP3, FABP4, FABP5, FAM107B, FAM110A, FAM110B, FAM13A, FAM13C, FAM162A, FAM20A, FAM241A, FARP1, FAT1, FAU, FBLN2, FBLN5, FBN1, FBXL22, FCGRT, FERMT2, FEZ1, FEZ2, FGF1, FGFRL1, FGL2, FHL1, FILIP1, FILIP1L, FIS1, FJX1, FKBP10, FKBP3, FKBP7, FKBP9, FLI1, FLII, FLNA, FLNB, FLT1, FMC1, FMOD, FN1, FNDC1, FOS, FOXC1, FOXC2, FOXS1, FRMD6, FRY, FST, FSTL3, FTH1, FUCA1, FXYD1, FXYD3, FXYD5, FXYD6, FYN, GAA, GABARAPL1, GADD45A, GADD45B, GADD45G, GADD45GIP1, GALNT16, GART, GAS6, GAS7, GBP2, GCNT2, GDA, GEM, GFPT2, GGTA1, GHR, GID4, GJA1, GJA4, GJC1, GLO1, GLRX3, GLRX5, GLUL, GM2A, GMPR, GMPR2, GNG10, GNG13, GNL3, GOLGB1, GON7, GPC1, GPC3, GPC6, GPKOW, GPM6B, GPR180, GPR4, GPX1, GPX3, GPX7, GRIFIN, GRINA, GRIP2, GRN, GSN, GSS, GSTP1, GUCY1A1, GUCY1A2, GUCY1B1, GYG1, GYPC, H1-4, H2AX, H3-3A, HACD1, HADHA, HADHB, HAS1, HAS2, HDAC5, HDHD2, HEG1, HES1, HEXA, HEY2, HEYL, HIBADH, HIP1, HIPK3, HK2, HM13, HMGB1, HMGB2, HMGN3, HMOX1, HNRNPA1, HNRNPA2B1, HNRNPD, HNRNPH3, HNRNPK, HOPX, HRC, HS3ST1, HSDL2, HSP90AA1, HSP90B1, HSPA1B, HSPA4, HSPB1, HSPB2, HSPB6, HSPB8, HSPE1, HTRA1, HTRA3, HUWE1, IAH1, ICAM1, ICAM2, ID1, ID2, ID3, ID4, IDH2, IDI1, IFI27, IFI30, IFIT2, IFIT3, IFITM1, IFITM2, IFITM3, IFNGR1, IFNGR2, IFT43, IFT57, IGF1, IGFBP2, IGFBP3, IGFBP4, IGFBP5, IGFBP6, IGFBP7, IGSF10, IL13RA1, IL17B, IL33, IL4R, IL6, IL6ST, ILK, ING2, INHBA, INPP4B, INPP5A, INPP5B, INSIG1, IQGAP1, IRAG1, IRF6, IRS2, IRX3, IRX5, ISCA1, ISCU, ISLR, ISYNA1, ITGA1, ITGA5, ITGA6, ITGA7, ITGA8, ITGB1, ITGB4, ITGB6, ITGBL1, ITIH3, ITM2A, ITM2B, ITM2C, ITPA, ITPKC, ITPR1, IVNS1ABP, IWS1, JAG1, JAG2, JAK2, JAM2, JAM3, JDP2, JPT1, JUN, JUNB, KANK1, KANK2, KAZALD1, KCNAB1, KCNB1, KCNJ12, KCNK3, KCTD14, KDELR1, KDELR2, KDELR3, KDM5C, KDM6B, KDR, KIF1C, KIF5B, KIFAP3, KITLG, KLF10, KLF13, KLF3, KLF5, KLF6, KLF9, KLHDC8B, KLHL23, KLHL32, KPNA1, KRCC1, KRT15, KRT17, KRT23, KRT5, KRT8, KRTCAP2, LAMA2, LAMA5, LAMB1, LAMB2, LAMB3, LAMC2, LAMP2, LAP3, LAPTM4A, LAPTM4B, LBH, LCN2, LDB3, LDLR, LDLRAD3, LDLRAD4, LGALS3, LGALS3BP, LGALS7, LGALSL, LGMN, LHFPL2, LHFPL6, LIMA1, LIX1L, LMAN1, LMCD1, LMO1, LMO2, LMO4, LMOD1, LOX, LOXL1, LOXL2, LPAR1, LPAR6, LPIN2, LPL, LRG1, LRP1, LRP10, LRRC17, LRRC32, LRRC8C, LRRFIP1, LSM14A, LTBP3, LTBP4, LTBR, LUC7L3, LUM, LUZP1, LXN, LY6E, LYSMD3, LZTS2, MACF1, MAFF, MAFK, MAN1A1, MAN2B1, MAP1A, MAP1B, MAP1LC3A, MAP3K20, MAP3K7CL, MAP3K8, MAP4, MAPK6, MAPKAPK2, MAPRE1, MARCKS, MARCKSL1, MARK1, MARVELD1, MAT2A, MATR3, MBD2, MBNL2, MCAM, MCTS1, MDFIC, MDH1, MDH2, MDK, MDM2, ME1, MED10, MED13L, MED16, MED21, MEDAG, MEF2C, METTL9, MFAP2, MFAP5, MFF, MFGE8, MGST1, MGST2, MIA, MICAL2, MICU3, MID1IP1, MLF1, MLLT6, MMD, MME, MMP14, MMP2, MNDA, MOB4, MOCS2, MPC1, MPC2, MPND, MPRIP, MPST, MPZL1, MRGPRF, MRPL18, MRPL21, MRPL35, MRPL42, MRPS24, MRPS33, MRTO4, MSRB1, MSRB3, MT-ATP6, MT-CO1, MT-ND1, MT-ND2, MT-ND3, MT-ND4, MT-ND4L, MT-ND5, MT2A, MTAP, MTCH1, MTFR1L, MTFR2, MTMR7, MUSTN1, MXRA8, MYC, MYD88, MYH11, MYL1, MYL6, MYL9, MYLK, MYO1B, MYO1D, MYOCD, N4BP1, N4BP2L2, NAA15, NAF1, NAMPT, NANS, NAPA, NARS1, NASP, NBEAL1, NBL1, NCALD, NCK1, NCOA7, NCOR1, NDEL1, NDFIP2, NDRG1, NDRG2, NDUFA10, NDUFA5, NDUFA7, NDUFB10, NDUFB7, NDUFS2, NDUFS7, NDUFV1, NDUFV2, NDUFV3, NECTIN1, NEDD4, NEDD9, NET1, NEXN, NFAT5, NFE2L1, NFKB1, NFKBIA, NFYC, NGF, NIBAN1, NID1, NINJ1, NIPA2, NKD1, NKTR, NME2, NNAT, NNMT, NOB1, NOCT, NOL3, NOP14, NPC2, NPDC1, NPM1, NPTN, NPY1R, NQO1, NR2F2, NR4A1, NR4A2, NR4A3, NRARP, NRBP1, NRDC, NRG1, NRGN, NRIP1, NRP1, NRP2, NRTN, NSMCE4A, NT5E, NTF3, NTRK3, NUCB1, NUCB2, NUCKS1, NUDT4, NUDT8, NUP54, OAF, OAT, ODC1, OGFRL1, OGN, OLFML2B, OLFML3, OS9, OSR2, OST4, OSTC, OSTN, OXSR1, P2RX1, P2RY2, P3H1, P3H3, P4HA2, P4HB, PABPC4, PACSIN2, PAFAH1B1, PALD1, PALM, PANK2, PAPSS1, PARM1, PARP1, PARP14, PBXIP1, PCBP4, PCF11, PCM1, PCOLCE, PCOLCE2, PCP4, PCP4L1, PDE12, PDE1A, PDE3A, PDE4B, PDE4DIP, PDE5A, PDGFA, PDGFRA, PDGFRB, PDGFRL, PDIA3, PDIA4, PDIA6, PDLIM1, PDLIM3, PDLIM4, PDLIM5, PDLIM7, PDPN, PEBP1, PEG3, PELI1, PELP1, PERP, PFDN1, PFDN2, PFKM, PGAM2, PHACTR2, PHGDH, PHIP, PHLDA1, PHLDB1, PHLDB2, PIAS1, PIEZO1, PIGX, PIK3R1, PIP5K1B, PITHD1, PJA1, PJA2, PKDCC, PKIG, PLAC8, PLAC9, PLAGL1, PLAT, PLAU, PLAUR, PLBD2, PLCE1, PLCG1, PLD3, PLEKHA2, PLEKHA3, PLEKHA4, PLEKHB1, PLEKHB2, PLEKHF1, PLEKHO1, PLK2, PLN, PLOD1, PLS3, PLTP, PLVAP, PLXDC2, PMEPA1, PMP22, PNKD, PNP, PNRC1, POLD4, POLR1H, POSTN, PPARG, PPDPF, PPIB, PPIC, PPIG, PPM1L, PPP1CB, PPP1R10, PPP1R11, PPP1R12A, PPP1R12B, PPP1R12C, PPP1R14A, PPP1R14B, PPP1R15A, PPP1R1A, PPP1R2, PPP1R3D, PPP2R5A, PPP3CA, PPP4C, PPP4R3A, PRDM1, PRDM16, PRDX1, PRDX4, PRDX6, PRELP, PREX2, PRICKLE1, PRKACA, PRKAG2, PRKAR1A, PRKCSH, PRNP, PROCR, PRP4K, PRR13, PRRX1, PRSS23, PRTFDC1, PSAP, PSEN2, PSMB9, PSMC5, PSMD12, PSMD13, PSMD6, PSME1, PSME2, PSMG1, PTGES3, PTGES3L, PTGFRN, PTGIR, PTGS1, PTGS2, PTH1R, PTN, PTOV1, PTP4A1, PTP4A3, PTPN11, PTPN13, PTPN9, PTPRF, PTX3, PURB, PVR, PXDC1, PXN, PYGM, QPRT, RAB11B, RAB13, RAB18, RAB25, RAB32, RAB8B, RABGEF1, RACK1, RAI14, RALGDS, RALY, RAMP1, RAMP2, RAN, RANBP2, RAP1A, RASA1, RASAL2, RASD1, RASGRP2, RASL11A, RASL11B, RASL12, RASSF1, RASSF3, RASSF9, RBFOX2, RBM18, RBM24, RBM26, RBM27, RBP1, RBPMS, RBPMS2, RBX1, RCAN1, RCAN2, RCN1, RCN3, RECQL, REEP1, REEP3, REEP5, RERGL, REXO2, RFLNB, RGCC, RGS10, RGS16, RGS2, RGS3, RGS4, RHEB, RHOB, RHOBTB3, RHOC, RHOJ, RHOQ, RIDA, RIOK1, RIOK3, RIPK1, RIPK2, RMDN1, RNASEH2A, RNASET2, RND1, RND3, RNF144B, RNF19B, RNF26, RNPS1, RO60, ROCK1, ROCK2, RPL10, RPL10A, RPL11, RPL12, RPL13, RPL13A, RPL14, RPL15, RPL17, RPL18, RPL18A, RPL19, RPL22L1, RPL23, RPL23A, RPL24, RPL26, RPL27, RPL27A, RPL28, RPL29, RPL3, RPL30, RPL31, RPL32, RPL34, RPL35, RPL36, RPL36A, RPL36AL, RPL37A, RPL39, RPL4, RPL41, RPL5, RPL6, RPL7, RPL9, RPLP0, RPLP1, RPN1, RPS10, RPS11, RPS12, RPS15, RPS15A, RPS16, RPS17, RPS18, RPS19, RPS2, RPS20, RPS21, RPS23, RPS24, RPS25, RPS27, RPS27A, RPS27L, RPS28, RPS29, RPS3, RPS3A, RPS4X, RPS5, RPS6, RPS6KA1, RPS7, RPS8, RPSA, RRAD, RRAS, RRBP1, RTN1, RTN4, RTP4, RYBP, S100A10, S100A11, S100A13, S100A16, S100A4, S1PR1, S1PR3, SAMD3, SAMM50, SAPCD1, SASH1, SBNO2, SCARA3, SCARA5, SCARB1, SCD5, SCG5, SCHIP1, SCPEP1, SDC1, SDC2, SDC4, SDCBP, SDF4, SDHA, SDHAF2, SDHB, SDHC, SEC14L1, SEC61B, SEC62, SELENOH, SEMA3C, SEMA6D, SERF2, SERINC3, SERP1, SERPINE1, SERPINF1, SERPING1, SERPINH1, SERTAD1, SESN1, SF3B1, SFPQ, SFR1, SFRP1, SFT2D1, SGK1, SH3BGRL3, SH3BP5, SH3GL1, SHISA5, SHROOM3, SIK1, SKP1, SLC20A1, SLC22A3, SLC25A25, SLC29A1, SLC2A1, SLC2A4, SLC35H1, SLC37A3, SLC38A2, SLC39A7, SLC3A2, SLC44A1, SLC48A1, SLC50A1, SLC66A2, SLC6A8, SLC7A11, SLFN5, SLIT3, SLMAP, SMAD7, SMAP2, SMARCA2, SMARCA4, SMARCA5, SMARCD3, SMCO4, SMIM14, SMIM5, SMPDL3A, SMTN, SMYD2, SNAPC3, SNCG, SNORC, SNRPD1, SNRPD2, SNRPE, SNTA1, SNX17, SOCS1, SOCS2, SOCS5, SOD1, SOD2, SON, SORBS1, SORBS2, SORT1, SOWAHC, SOX5, SOX6, SPARC, SPARCL1, SPEG, SPG21, SPG7, SPINK8, SPINT2, SPON2, SPOP, SPRY1, SPSB1, SPTAN1, SPTBN1, SPTSSA, SRGN, SRL, SRP14, SRPRA, SRPX, SRRM2, SRSF3, SRSF5, SRSF9, SSBP4, SSPN, SSR2, SSR3, SSR4, SSU72, ST3GAL1, STARD4, STBD1, STC1, STEAP3, STIM1, STIM2, STK38L, STMN1, STOM, STRN3, STX7, SUCLG1, SULF1, SULF2, SULT1A1, SUMO1, SUN1, SURF4, SUSD2, SUSD5, SVIL, SWAP70, SYNM, SYNPO2, TACC2, TAF10, TAF15, TAF3, TAGLN, TALDO1, TAP1, TBC1D1, TBC1D15, TBC1D2B, TBX3, TCF15, TCN2, TEC, TECR, TENT5B, TES, TESC, TEX264, TF, TFAP2C, TFIP11, TFPI2, TGFB1I1, TGFB3, TGFBI, TGFBR3, TGIF1, THBD, THBS2, THOC6, THRA, TIE1, TIFA, TIMP1, TIMP2, TIMP3, TIMP4, TINAGL1, TIPARP, TLN1, TLN2, TM4SF1, TMED10, TMED3, TMED5, TMED9, TMEM109, TMEM128, TMEM132A, TMEM140, TMEM150A, TMEM176A, TMEM179B, TMEM38B, TMEM47, TMEM51, TMEM87B, TMOD3, TMSB10, TMSB4X, TMX4, TNFAIP6, TNFRSF11B, TNFRSF12A, TNFRSF21, TNS1, TOMM20, TOMM7, TOP1, TP53, TP53I11, TP53RK, TPBG, TPM1, TPM2, TPM3, TPM4, TPR, TPT1, TRA2B, TRAM1, TRARG1, TRIB3, TRIM29, TRPC6, TSC22D1, TSC22D3, TSEN34, TSPAN2, TSPAN3, TSPAN5, TSPAN6, TTC27, TTC28, TTLL7, TUBA1A, TUBA1B, TUBB, TUBB2A, TUSC3, TWIST1, TXN, TXNDC12, TXNIP, UACA, UAP1, UBA52, UBE2E3, UBE2K, UBE2L3, UBE2V2, UBE3A, UBXN1, UBXN4, UCP2, UGCG, UGDH, UGT1A1, UNC45A, UPK1B, UPP1, UQCC2, UQCRC2, UQCRQ, USP2, USP37, USP38, USP9X, UTRN, UXT, VASP, VAT1, VAV3, VCAM1, VCAN, VCL, VDAC1, VDAC3, VEGFA, VKORC1, VMP1, VPS37B, VSIR, VSTM4, VWA1, WDFY1, WDR1, WDR55, WFDC1, WWTR1, XDH, XIRP1, YPEL3, YWHAE, YWHAH, YWHAZ, ZBTB16, ZBTB38, ZC2HC1A, ZC3H12A, ZC3H13, ZC3HAV1, ZEB2, ZFAND2A, ZFHX3, ZFP36L1, ZFP36L2, ZFR, ZFYVE27, ZMAT2, ZMYND11, ZRANB2, ZWINT, ZYX

Column: 41467_2022_35043_MOESM10_ESM.xlsx-SBC-cluster1-Gene
Caption: both strains (e.g., Id3, S100a4, and Epas1) (Supplementary Fig. 11a, b and Supplementary Data **7**)  Supplementary Dataset 7
Genes (1042): ABRACL, ACAA2, ACADL, ACO2, ACOT9, ACP5, ACP6, ACSL3, ACTB, ACTG2, ACTN1, ACTN4, ACTR2, ADAMTS1, ADAMTS2, ADAMTS4, ADCY3, ADD3, ADGRG1, AEBP1, AHCYL1, AKAP12, AKAP13, AKAP17A, AKAP6, AKR1B1, ALKBH5, ALPL, AMD1, AMIGO2, ANAPC11, ANAPC13, ANAPC5, ANKRD12, ANO6, ANXA1, ANXA5, AOC3, AP1M1, APOE, APP, APRT, ARCN1, AREG, ARF3, ARF4, ARFGAP2, ARG2, ARHGAP10, ARHGEF2, ARHGEF25, ARHGEF7, ARIH1, ARL5B, ART3, ASAH1, ASPN, ATF3, ATF6, ATG101, ATG16L1, ATP1A1, ATP2A2, ATP2B1, ATP2B4, ATP5F1A, ATP5F1E, ATP5MC1, ATP5MC3, ATP5MG, ATP5MK, ATP6V0C, ATP6V1F, AURKAIP1, AVPR1A, B2M, B3GALNT2, B4GALT1, BACE2, BCAM, BCAR3, BCL2L11, BCL7B, BCL7C, BCR, BIRC3, BLMH, BSCL2, BTF3, BTG1, BTG2, BTG3, BZW1, BZW2, C12orf57, C1QBP, C1QTNF2, C1QTNF6, CABCOCO1, CADM3, CALD1, CALM1, CALM2, CALML3, CAMK1, CAMK2G, CANX, CAPN2, CARHSP1, CAST, CAV1, CAV2, CAVIN1, CAVIN2, CAVIN3, CCDC186, CCDC80, CCL2, CCL7, CCN1, CCN2, CCN3, CCND2, CCNL1, CCRL2, CCT2, CCT5, CD14, CD200, CD24, CD248, CD48, CD59, CD74, CDC42, CDC42BPA, CDC42EP2, CDC42EP4, CDC50A, CDCA4, CDCP1, CDH1, CDH13, CDK11B, CDK2AP1, CDKN1A, CDKN1B, CDO1, CEBPD, CENPL, CERCAM, CGREF1, CH25H, CHD7, CHI3L1, CHKA, CHMP2A, CHMP2B, CHP1, CILP, CIRBP, CKAP4, CLDND1, CLEC3B, CLIP2, CLK3, CLNS1A, CLU, CNKSR1, CNN1, CNOT7, COA8, COL12A1, COL14A1, COL17A1, COL1A1, COL1A2, COL3A1, COL4A4, COL4A5, COL5A1, COL5A2, COL5A3, COL6A1, COL6A2, COL9A2, COMMD3, COMMD9, COMT, COPZ2, COQ7, CORO1C, COTL1, COX17, COX4I2, COX6B2, COX7A2L, COXFA4, CP, CPE, CPED1, CPM, CPQ, CPZ, CREB3L1, CREM, CRIM1, CRIP1, CRISPLD2, CRY2, CRYAB, CSNK2A1, CSPG4, CSRNP1, CSRP2, CST3, CST6, CTDSP1, CTHRC1, CTNNAL1, CTPS1, CTSH, CTSK, CTSL, CTSZ, CUL3, CWC25, CXCL1, CXCL14, CYB5A, CYB5R3, CYBA, CYBC1, CYCS, DAPK3, DBI, DBNDD2, DCAF11, DCN, DCTN1, DDAH2, DDRGK1, DDX39B, DDX49, DECR1, DES, DHRS3, DLC1, DLK2, DMD, DNAJB1, DNAJB4, DNAJC10, DOCK8, DOT1L, DPT, DSC3, DSP, DTD1, DUSP1, DUSP14, DUSP6, DYNC1LI2, DYNLL1, DYNLRB1, DYNLT3, DZIP1L, EBF1, EBF2, ECM1, EDF1, EDNRB, EEF1A1, EEF1B2, EEF1G, EEF2, EFCAB14, EFEMP1, EFEMP2, EFNA1, EGR1, EHD2, EHD4, EID1, EIF2AK2, EIF2S3, EIF3D, EIF3F, EIF3G, EIF3H, EIF4A2, EIF4E, ELN, EMD, EMP3, ENAH, ENO1, EPAS1, EPCAM, EPHA2, EPRS1, EPS8, ERP29, ERRFI1, ESAM, ESD, EVA1B, EXOSC8, EZR, F3, FABP5, FAM107B, FAM110A, FAM117B, FARP1, FAU, FBN1, FBXO11, FBXO22, FDFT1, FERMT2, FGFR1OP2, FGFR2, FGFRL1, FGL2, FHL1, FILIP1, FILIP1L, FKBP1A, FKBP3, FKBP4, FKBP7, FKBP9, FLNA, FLOT2, FMC1, FMOD, FN1, FNDC1, FOS, FOSB, FOSL1, FOXS1, FRY, FSTL1, FSTL3, FXYD1, FXYD3, GADD45A, GADD45B, GADD45G, GADD45GIP1, GALNT16, GAPDH, GAS6, GATA3, GCLM, GDA, GFPT2, GIPC1, GJA4, GJC1, GKAP1, GLRX5, GLS2, GMPPA, GMPR, GNG13, GNL3, GOLGA4, GPC1, GPC3, GPRC5B, GPS1, GPX1, GPX2, GPX3, GRB10, GRN, GSN, GSS, GSTA4, GSTP1, GTF2I, GUCY1A1, GUCY1B1, GYPC, H2AX, HACD1, HAS1, HAS2, HDGF, HDHD2, HDLBP, HEYL, HIBADH, HINT2, HIP1, HIVEP2, HK2, HMGB1, HMOX1, HNRNPA1, HNRNPA2B1, HNRNPM, HOPX, HOXC8, HRAS, HRC, HS6ST1, HSD17B8, HSPA1B, HSPB1, HSPB2, HSPB6, HSPB8, HSPE1, HTRA1, HTRA3, ID1, ID2, ID3, ID4, IDE, IER5, IFI27, IFI30, IFIT2, IFITM2, IFITM3, IGBP1, IGFBP2, IGFBP3, IGFBP4, IGFBP5, IGFBP6, IGFBP7, IGSF8, IKBIP, IL17B, IL17D, IL33, IL6, ILK, IMPDH2, INHBA, INSIG1, IQGAP1, IRAG1, IRF6, IRX1, IRX3, IRX5, ISCA1, ISLR, ISYNA1, ITGA1, ITGA6, ITGA7, ITGA8, ITGB1, ITGB6, ITGBL1, ITM2A, ITPR1, JAG2, JAK2, JAM2, JUN, JUNB, KANK1, KCNK1, KIF5B, KIFAP3, KITLG, KLF4, KLF5, KLF6, KLF9, KRAS, KRT14, KRT15, KRT17, KRT23, KRT5, KRT8, KRTCAP2, LAMA2, LAMA4, LAMB2, LAMB3, LAMC2, LAMP2, LCN2, LDB3, LGALS1, LGALS3, LGALS7, LGALSL, LHFPL6, LIMA1, LIX1L, LMBRD1, LMO1, LMO4, LMOD1, LOX, LOXL1, LOXL2, LPIN2, LPL, LRP1, LRRC8C, LRRFIP1, LSM1, LSR, LTBP3, LUM, LY6E, LYSMD3, MACF1, MAEA, MAFB, MAFK, MANBAL, MANF, MAP1B, MAP3K7CL, MAP3K8, MAP4, MAPK1IP1L, MAPKAPK5, MARCKSL1, MARK1, MARK4, MARVELD1, MAX, MBD3, MCAM, MCRIP1, MDFIC, MDK, MDM2, MED13L, MED21, MED23, MEDAG, MEF2C, METTL23, MFAP2, MFAP5, MGP, MGST1, MGST2, MIA, MICOS10, MIF4GD, MMP14, MMP2, MOB4, MPC2, MPRIP, MRGPRF, MRPL10, MRPS24, MRPS7, MSRB1, MSRB3, MT-ND3, MT-ND4L, MT-ND5, MT2A, MTA2, MTFR1L, MTMR7, MTSS1, MUSTN1, MXD4, MYADM, MYH11, MYL1, MYLIP, MYOF, N4BP2L2, NAA25, NACA, NAMPT, NAPA, NASP, NBEAL1, NBL1, NCOA4, NCOA7, NDRG2, NDUFA5, NDUFS7, NEDD4L, NENF, NET1, NEXN, NFIA, NFKBIA, NGF, NIBAN1, NID1, NKTR, NNAT, NOB1, NOLC1, NOP14, NPDC1, NPM1, NPY1R, NR2F2, NR4A2, NR4A3, NRARP, NRDC, NRG1, NRGN, NRTN, NSMF, NTRK3, NUBP1, NUCB1, NUCB2, NUCKS1, OAF, ODC1, OGN, OLFML2B, OLFML3, OXA1L, OXSR1, P2RX1, P3H3, P4HA1, P4HA2, PABPC4, PACSIN2, PAFAH1B1, PAM, PAM16, PAPSS1, PARP1, PBXIP1, PCOLCE, PCOLCE2, PCP4, PCP4L1, PDE1A, PDE3A, PDE4B, PDGFB, PDGFRL, PDIA6, PDLIM2, PDLIM4, PDPN, PEA15, PEBP1, PEG3, PELI1, PERP, PFKL, PGAM1, PGAM2, PHGDH, PHLDA3, PICALM, PJA1, PJA2, PKDCC, PLAAT3, PLAC9, PLAGL1, PLEC, PLK2, PLN, PLP2, PLPP1, PLPP3, PLVAP, PMEPA1, PMP22, PNPLA8, PNRC1, POLD4, POLR3K, POSTN, PPARD, PPARG, PPIC, PPP1R10, PPP1R12A, PPP1R12C, PPP1R14A, PPP4R3A, PPT1, PRC1, PRDM16, PRDX1, PRDX2, PRDX5, PRKACA, PRKAG1, PRKAG2, PRKCI, PRKCSH, PRNP, PROCR, PRP4K, PRR7, PRRX1, PRRX2, PRSS23, PSIP1, PSMB4, PSMB9, PSMD12, PTBP1, PTGS2, PTMA, PTN, PTP4A2, PTP4A3, PTX3, PURB, PUSL1, PXN, RAB25, RAB2A, RABGEF1, RACK1, RAMP1, RAN, RAP1A, RARRES2, RASAL2, RASD1, RASGRP2, RASL11A, RASSF1, RASSF3, RBM24, RBM27, RBP1, RBPMS2, RCAN2, RCL1, RERGL, RFLNB, RGS4, RHOB, RHOC, RHOJ, RHOQ, RIOK1, RIOK3, RNASET2, RND3, RNF19A, RNH1, RNPS1, ROCK1, ROCK2, RPL10, RPL10A, RPL11, RPL12, RPL13, RPL13A, RPL14, RPL15, RPL17, RPL18, RPL18A, RPL19, RPL23, RPL23A, RPL24, RPL26, RPL27, RPL27A, RPL28, RPL29, RPL3, RPL30, RPL32, RPL34, RPL35, RPL36, RPL36A, RPL36AL, RPL37A, RPL39, RPL4, RPL41, RPL5, RPL6, RPL7, RPL9, RPLP0, RPLP1, RPN1, RPS10, RPS11, RPS12, RPS15, RPS15A, RPS16, RPS17, RPS18, RPS19, RPS2, RPS20, RPS21, RPS23, RPS24, RPS25, RPS27, RPS27A, RPS28, RPS29, RPS3, RPS3A, RPS4X, RPS5, RPS6KA1, RPS7, RPS8, RPSA, RRAD, RRAS, RRBP1, RTRAF, RUNX1, RWDD1, S100A16, S100A4, S100A6, SARNP, SCOC, SDC1, SDC2, SDC4, SDHC, SEC62, SECISBP2L, SELENOM, SELENOS, SEMA3C, SEMA5A, SERF2, SERPINE2, SERPINF1, SERPING1, SERPINH1, SF3A3, SF3B1, SFPQ, SGCE, SHISA5, SHROOM3, SIAH2, SIVA1, SKIC8, SLAIN2, SLC25A24, SLC25A25, SLC2A4, SLC37A3, SLC3A2, SLC48A1, SLC7A11, SLC7A6OS, SLFN5, SLIT3, SLK, SMARCE1, SMIM14, SMOX, SMPD1, SNAPC3, SNCG, SNORC, SNRPD2, SNRPE, SNX17, SOCS5, SON, SORBS1, SORBS2, SORT1, SOWAHC, SOX5, SOX6, SOX9, SPAG9, SPARC, SPARCL1, SPINT2, SPON2, SPRYD3, SPTBN1, SRF, SRGN, SRL, SRPRA, SRRM2, SRSF5, SSH3, SSNA1, SSPN, SSU72, STMN1, STN1, SUB1, SUCLG1, SULT1A1, SYNM, TACC2, TAF10, TAGLN, TAP1, TAX1BP3, TECR, TENT5A, TES, TESC, TEX264, TF, TFAP2B, TFAP2C, TFPI2, TGFB2, TGFBI, THBD, THBS1, THBS2, THRAP3, TIMCC, TIMM21, TIMM23, TIMP1, TIMP2, TIMP3, TIMP4, TINAGL1, TIPARP, TLN1, TMED3, TMED5, TMEM123, TMEM176A, TMEM176B, TMEM243, TMEM263, TMEM33, TMSB10, TMSB4X, TMX4, TNFAIP6, TNFRSF11B, TNFRSF19, TNFRSF21, TNRC6B, TOB1, TOMM20, TOMM7, TOX4, TP53, TP53I11, TPBG, TPPP3, TPST1, TPT1, TRA2B, TRAF4, TRIM29, TRIP11, TRIP6, TRMT112, TRPC6, TSC22D3, TSPAN3, TTC28, TTLL7, TUBA1C, TUBB, TUBB2A, TUBG1, TUSC2, TUSC3, TWF1, TXNDC17, TXNDC5, TXNIP, UAP1, UBA5, UBA52, UBE2K, UBE3A, UBL5, UBXN4, UCP2, UFC1, UGDH, UGT1A1, UNC119B, UPK1B, UQCC2, UQCR10, UQCRFS1, USO1, USP24, USP38, UTRN, VDAC3, VEGFA, VIM, VLDLR, VMA22, VPS37B, VWA1, WBP1L, WDR1, WDR55, WFDC1, WNT11, XIRP1, XRCC1, YIPF4, YPEL3, YTHDF1, ZBTB20, ZCCHC12, ZEB2, ZFHX3, ZFP36, ZFP36L2, ZYX
